Paper: PMC10272736
Gene lists read by software from the paper's tables and supplementary files (Rummagene). Names were converted to human gene symbols, whatever the organism studied; row order is not kept.

Column: fnana-17-1130169.pdf-1-Antibody; fnana-17-1130169.nxml--Unnamed_0
Caption: 1 h at room temperature (RT) and then overnight at 4°C; (2) primary antibodies (**Table 1**)  Primary antibodiesCD31PGP9.5αCGRPVIPTHGFAPS100BIba1
Genes (6): S100B, TH, GFAP, UCHL1, VIP, PECAM1
